Paper: PMC8321512
Source: Rummagene, which extracts columns of genes from supplementary tables. Genes are given as human symbols even where the study used another organism, and not in the table's order.

Column: Table_1.XLSX-mutually_exclusive_patterns-EGs
Caption: pairs that show mutually exclusive mutation pattern were identified across the 10 cancer types (**Supplementary Table 1**)  Click here for additional data file
Genes (23): ATRX, BPIFC, CBFB, CEBPA, DNMT1, DNMT3A, DNMT3B, DNMT3L, FLT3, IDH1, IDH2, KMT2A, MYH11, NPM1, NRAS, PML, PTPN11, RARA, RUNX1, TET1, TET2, TET3, TP53

Column: Table_1.XLSX-mutually_exclusive_patterns-gene
Caption: pairs that show mutually exclusive mutation pattern were identified across the 10 cancer types (**Supplementary Table 1**)  Click here for additional data file
Genes (1145): AADAC, ABCA1, ABCA5, ABCB11, ABCD2, ABCD3, ABL1, ABTB2, ACACB, ACAN, ACE, ACIN1, ACMSD, ACO2, ACOT12, ACTG2, ACTN2, ACTRT1, ADAMTS12, ADAMTS13, ADAMTS14, ADAMTS3, ADCY1, ADCY10, ADCY3, ADCY8, ADD1, ADGRG2, ADGRG3, ADGRV1, ADNP2, ADRA1A, AGAP2, AGBL1, AGO2, AGO3, AGRN, AHNAK, AHNAK2, AHR, AKAP1, AKAP9, AKR1B10, ALCAM, ALDH7A1, ALDOB, ALMS1, AMBN, AMER1, AMHR2, AMPD1, AMPD3, AMPH, ANK1, ANKAR, ANKRD45, ANO4, ANO7, ANPEP, ANXA10, AOC3, AP1G2, APBB2, APC, APLP1, APOH, APP, ARAP2, ARFGEF2, ARGFX, ARHGAP27, ARHGEF10, ARHGEF10L, ARHGEF12, ARHGEF2, ARHGEF26, ARHGEF4, ARHGEF6, ARMC3, ARNT, ASAH2, ASB10, ASMTL, ASXL2, ASXL3, ATF7IP, ATP13A1, ATP1A3, ATP7A, ATP8B1, ATR, ATRX, AUTS2, BAG6, BAP1, BARX2, BAZ2B, BCAR3, BCL9L, BICC1, BICD1, BLTP3A, BMP10, BMP2K, BMPR2, BNC2, BNIP5, BOC, BPIFB3, BPIFB6, BPIFC, BRAT1, BRCA2, BRD1, BRD7, BRD8, BRINP1, BRINP3, BRSK1, BRWD3, BSND, BTK, BTN1A1, C1RL, C2CD3, CABIN1, CACNA1I, CACNA2D1, CACNG3, CAMSAP1, CAMSAP2, CAMTA1, CAPN6, CAPZA3, CARD6, CASR, CAST, CC2D1A, CC2D1B, CC2D2B, CCAR2, CCDC185, CCDC191, CCDC30, CCDC38, CCDC39, CCDC54, CCDC63, CCDC73, CCDC81, CCER1, CCKBR, CCNB3, CCNF, CCSER2, CCT8L2, CD96, CDC20B, CDCP2, CDH18, CDH20, CDH22, CDHR1, CDS1, CDX4, CECR2, CEP128, CEP170, CEP85, CER1, CFAP43, CFAP44, CFAP57, CFHR3, CHAF1A, CHAMP1, CHD4, CHD6, CHERP, CHIT1, CHODL, CHRDL1, CIC, CILK1, CILP2, CIMAP2, CLASP1, CLCA1, CLEC17A, CLEC4F, CLEC6A, CLIP1, CLMN, CMKLR1, CMTR1, CNGA2, CNGA3, CNGA4, CNTN4, CNTNAP2, COL1A2, COL6A2, COL6A3, COLQ, CORO7, CP, CPD, CPN2, CPNE6, CPXM2, CPZ, CREB3L1, CREBBP, CSAD, CSF3R, CSN2, CSPP1, CT47B1, CTAGE9, CTCFL, CYB5R4, CYBB, CYFIP1, CYLC1, CYLC2, CYP11B2, CYP3A5, CYP4F22, CYP4Z1, CYP7B1, CYYR1, DACH1, DAW1, DCAF5, DCAF8L1, DCDC2, DCLK3, DDC, DENND2A, DENND4B, DES, DGKQ, DHX16, DHX37, DHX8, DIAPH1, DIS3, DLG1, DLG4, DLGAP3, DLGAP4, DNAAF1, DNAH11, DNAH12, DNAH2, DNAH3, DNAH5, DNAI3, DNMT3A, DOCK4, DOCK5, DOK5, DOK6, DPP10, DPP6, DSG1, DSP, DSTYK, DUSP22, DUXA, DYNAP, ECE2, ECEL1, ECT2, EFCAB13, EFR3A, EFS, EGFL6, EGFR, EHBP1L1, ELAC2, ELMO1, ELP1, ENPP2, ENPP4, ENPP6, ENTHD1, EP400, EPAS1, EPC1, EPG5, EPHA5, EPHX2, EPPK1, EPRS1, EPX, ERBB4, ERCC6L, ERICH5, EXD1, EXOC7, EXPH5, EXT2, EXTL3, EYA4, EZH2, EZR, F10, F13B, F2, F5, FAM169A, FAM171A1, FANCI, FAP, FASN, FBH1, FBLN1, FBLN5, FBN2, FBN3, FBXL13, FBXO42, FBXW7, FCAR, FCRL1, FCRLA, FGD5, FGD6, FGF12, FHOD3, FKBP6, FLG, FLNC, FLRT3, FLT1, FLT3, FMN2, FMNL1, FMNL3, FNIP2, FOXK1, FRAS1, FRMD1, FRMD3, FRMPD4, FRRS1, FRS3, FRYL, FSCN3, FSIP1, FUBP1, FUT3, GAB4, GABRA2, GABRE, GABRQ, GALNT13, GALNT14, GALNT16, GART, GAS2, GBP2, GCK, GCNA, GDA, GDF5, GEMIN5, GGT5, GIGYF2, GLB1L2, GLRA3, GLT6D1, GLT8D2, GMIP, GOLGA3, GOLGB1, GPC4, GPR139, GPR141, GPR156, GPR176, GPR39, GPRC5C, GRAMD1C, GREB1, GRIA3, GRIN2A, GRK2, GRM7, GRN, GSDMA, GTF3C1, GTF3C2, GUCY1B1, GZMA, HAPLN1, HBD, HCN1, HDAC5, HEATR1, HEATR3, HEATR6, HECW1, HECW2, HEG1, HERC1, HERC4, HERC6, HGD, HGF, HHLA2, HLCS, HMGCS2, HR, HRG, HRNR, HTATSF1, HTR1E, HTR7, HTRA1, HYAL4, ICE1, IDH1, IDH2, IGF2R, IGSF10, IKBKB, IL27RA, IL7R, IL9R, INHBA, INPPL1, INSRR, INTS14, INVS, IQSEC2, IRS4, ITGA8, ITGB7, ITIH1, ITIH5, ITIH6, ITPKB, ITSN2, JAM2, JAML, JMJD1C, JUP, KANK2, KAT2B, KAT6B, KATNAL2, KBTBD8, KCMF1, KCNA1, KCNA10, KCNA4, KCNA6, KCNB1, KCNC2, KCNG1, KCNG4, KCNH1, KCNJ15, KCNK1, KCNQ1, KDM2B, KIF16B, KIF18B, KIF1A, KIF2B, KIF5A, KIF5B, KIFAP3, KIFC1, KIR3DL1, KLHL13, KLHL18, KLHL32, KLK6, KMT2A, KMT2C, KNSTRN, KRABD3, KRAS, KRT38, KRT7, KRT73, KRT9, KRTAP5-4, KTN1, L3MBTL2, LAMA4, LAMA5, LAMB3, LARP4, LCK, LCP2, LDLR, LGR4, LGR5, LILRA1, LILRA4, LILRB2, LIMK2, LIPE, LIPG, LPA, LPAR4, LRFN2, LRG1, LRIT1, LRP12, LRP2, LRP5, LRRC15, LRRC32, LRRC66, LRRIQ3, LRRK2, LSR, LTBP4, LUM, LZTR1, MAGEA10, MAGEA11, MAGEA12, MAGEA6, MAGEB3, MAGEC3, MAGEE1, MAGI2, MAP2K1, MAP3K2, MAP4K2, MAP4K3, MAPKBP1, MARF1, MARK1, MARK3, MATR3, MBTPS1, MCC, MDN1, MED13L, MED25, MID2, MIDEAS, MIER2, MINDY4, MKRN3, MLIP, MLLT10, MLLT6, MMP2, MMS22L, MMUT, MON2, MORC2, MOV10, MPDZ, MPRIP, MRAP2, MROH2B, MROH7, MROH9, MS4A1, MS4A14, MS4A2, MSH4, MSR1, MTM1, MTMR3, MTMR4, MUC16, MUC17, MUC21, MUC7, MYB, MYF5, MYF6, MYH1, MYH11, MYH13, MYH15, MYO10, MYO6, MYOC, MYPN, MYT1, NAV1, NBR1, NCF2, NCOA2, NCOA3, NCOR1, NCOR2, NDN, NDST3, NECTIN4, NEFH, NELL2, NEU4, NF1, NFATC3, NFE2, NFIX, NIBAN2, NKTR, NLGN4X, NLGN4Y, NLRP7, NLRP8, NMUR2, NONO, NOP2, NOTCH1, NOX1, NOX5, NPAS2, NPHP1, NPHP3, NPM1, NPSR1, NRAS, NRDE2, NTNG1, NUMA1, NUP133, NUP155, NUP214, NYAP1, NYAP2, OBSCN, ODF2, OR10A3, OR10AG1, OR10G8, OR10Z1, OR13C4, OR13D1, OR14A16, OR1A1, OR1B1, OR1I1, OR1J4, OR2C3, OR2G3, OR2L3, OR2T11, OR2T2, OR2T3, OR2T33, OR2T4, OR2Z1, OR4A5, OR4C11, OR4C12, OR4C15, OR4C16, OR4C6, OR4K14, OR4K17, OR4K2, OR4K5, OR4M2, OR4N4, OR4N5, OR4X2, OR51M1, OR51T1, OR52E4, OR52L1, OR56B1, OR5AC2, OR5AS1, OR5D14, OR5F1, OR5J2, OR5M9, OR5W2, OR6C70, OR6K3, OR6N2, OR6X1, OR8A1, OR8B2, OR8D1, OR8H3, OR8I2, OR8K5, OSBPL3, OSBPL6, OSBPL7, OTOGL, P2RY10, PABPC5, PACS2, PADI2, PAPPA2, PARP1, PARP10, PARP15, PAX7, PBRM1, PC, PCDH7, PCDH8, PCDHA2, PCDHA7, PCDHA9, PCDHAC2, PCDHB10, PCDHB2, PCDHGA11, PCDHGA2, PCDHGA7, PCDHGA8, PCDHGA9, PCLO, PCM1, PCNT, PCSK2, PCSK9, PCYT1B, PDE10A, PDE4A, PDE8A, PDGFC, PDGFRA, PDYN, PDZD2, PDZD4, PELI2, PER1, PGK2, PHACTR3, PHC3, PHF12, PHF20, PHF21A, PHF21B, PHF24, PHF3, PHRF1, PIK3C2B, PIK3CA, PIK3CG, PIK3R1, PITPNM1, PIWIL3, PKHD1L1, PKLR, PKN1, PKN3, PKP2, PLB1, PLCE1, PLCG1, PLEC, PLEKHG1, PLEKHG4B, PLEKHG5, PLIN4, PLXNB2, PML, POGZ, POLR3E, POSTN, POTEE, POTEG, POU2AF1, POU2F2, PPARG, PPEF2, PPL, PPM1H, PPP1R13B, PPP1R3A, PPP6C, PRDM10, PRKAA2, PRKAG2, PRKD1, PRKD3, PROC, PROKR2, PROM2, PRORP, PRPF40B, PRR14, PRR30, PRRC2A, PRRC2C, PRUNE2, PSG7, PSG8, PTCHD1, PTEN, PTGS2, PTPN11, PTPN21, PTPN3, PTPN4, PTPRJ, PTPRK, PTPRT, PWWP3B, PYGM, QRSL1, R3HCC1L, RAB3GAP1, RAB3GAP2, RAB3IP, RABGAP1, RABGAP1L, RAG1, RALGAPB, RALGPS2, RANBP3L, RAPGEF2, RAPH1, RARA, RASGEF1C, RASGRF1, RASGRP2, RASSF9, RB1, RBM27, RBMXL2, RC3H2, RECK, REG3G, REPS2, RERGL, RETSAT, REXO1, RFX7, RGS18, RHBDF1, RICTOR, RIMS2, RIN2, RIPOR3, RNF216, ROBO1, ROBO3, ROCK2, ROR2, RPS6KA1, RPS6KC1, RPTOR, RRBP1, RTL1, RUNX1, RUNX1T1, RYR2, SAGE1, SALL2, SAMD3, SAMHD1, SAMSN1, SAP130, SART3, SCG3, SCN9A, SCTR, SDK1, SEL1L2, SEMA3A, SEMA4D, SEMA6A, SEMA6D, SENP1, SEPTIN14, SERPINA10, SERPINA11, SERPINA3, SERPINB3, SERPINI1, SERPINI2, SETD2, SFI1, SFMBT2, SFSWAP, SGCZ, SH3GL2, SH3PXD2A, SHKBP1, SHPK, SHROOM2, SIDT1, SIGLEC10, SIN3B, SLC12A1, SLC16A2, SLC17A4, SLC18A2, SLC1A1, SLC1A3, SLC24A4, SLC25A21, SLC26A4, SLC27A6, SLC28A3, SLC29A3, SLC2A12, SLC30A8, SLC36A3, SLC38A11, SLC39A10, SLC3A1, SLC43A1, SLC4A11, SLC5A1, SLC5A5, SLC6A14, SLC6A7, SLC7A3, SLC9C2, SLF2, SLFN12, SLIT3, SLITRK3, SMAD4, SMARCA4, SMARCC1, SMC1A, SMC2, SMC5, SMYD1, SNTG1, SNX9, SORBS2, SORCS1, SORL1, SOS1, SOX30, SOX9, SPAG16, SPG11, SPNS3, SPOCK1, SPTA1, SPTBN1, SREBF2, SSH2, ST6GALNAC5, STAB1, STAG2, STARD6, STAT5B, STAT6, STIL, STOML3, STRIP1, STS, SUCNR1, SVIL, SYBU, SYMPK, SYNE3, SYT17, SYT3, SYTL3, TAB2, TAF1, TAF1L, TAL1, TANC1, TARS3, TAS1R1, TBC1D1, TBC1D21, TBC1D8B, TBX15, TBX22, TECRL, TECTA, TENT5D, TET1, TET2, TEX14, TEX55, TFAP2D, TFCP2L1, TG, TGFBI, THAP12, THBS2, THOC2, THSD7A, TIAM2, TINAG, TJP2, TLE2, TLE6, TLR1, TLR10, TLR2, TMEM108, TMEM175, TMEM225, TMEM67, TMEM94, TMPRSS11A, TMPRSS11D, TMPRSS3, TMTC2, TNFRSF21, TNKS, TOGARAM1, TOP2B, TOP3B, TP53, TPTE, TRAPPC8, TRAPPC9, TRERF1, TRIM21, TRIM24, TRIM36, TRIP12, TRPC1, TRPC6, TRPM2, TRPV4, TTC21B, TTC27, TTC39A, TTK, TTLL7, TTN, TUBGCP5, TUSC3, TUT7, TXNDC16, TYR, UBA6, UBE3B, UBN1, UBN2, UBR1, UGT1A4, UGT1A8, UGT2B15, UGT2B28, UGT2B4, UGT2B7, UGT3A1, UNC5CL, UNC93A, UPB1, USP10, USP11, USP29, USP4, USP47, USP7, USP9X, VCAM1, VEGFC, VIRMA, VPS13A, VPS13D, VPS33A, VPS39, VPS41, VPS50, VSTM2A, VWC2L, WASHC4, WDFY3, WDR27, WDR44, WSCD2, WT1, WWC1, WWC3, XIRP1, XKR3, XPO4, ZBTB20, ZC3H12B, ZC3H13, ZC3H3, ZC3H4, ZC3H6, ZDHHC8, ZFP64, ZFYVE28, ZFYVE9, ZMYM4, ZNF157, ZNF169, ZNF184, ZNF19, ZNF207, ZNF211, ZNF215, ZNF224, ZNF226, ZNF257, ZNF280D, ZNF292, ZNF317, ZNF318, ZNF354B, ZNF391, ZNF407, ZNF41, ZNF415, ZNF43, ZNF445, ZNF470, ZNF484, ZNF488, ZNF490, ZNF492, ZNF507, ZNF516, ZNF521, ZNF527, ZNF555, ZNF557, ZNF566, ZNF568, ZNF578, ZNF610, ZNF630, ZNF667, ZNF675, ZNF705A, ZNF71, ZNF721, ZNF728, ZNF793, ZNF91, ZNF99, ZNFX1, ZP4, ZSCAN20, ZSCAN4, ZSWIM4
